Paper: PMC12107742
Source: Rummagene, which extracts columns of genes from supplementary tables. Genes are given as human symbols even where the study used another organism, and not in the table's order.

Column: 13195_2025_1767_MOESM1_ESM.pdf-1-Protein_Name
Genes (29): HNRNPA0, IQGAP1, SNCB, CAT, XRCC5, EEF1A2, ELN, OXR1, PDXK, CAVIN1, RPL36, RPS23, YWHAG, PIP4K2B, ATP6V0A1, MAP1A, NUCKS1, GGCT, BLMH, NDUFB6, SPOCK2, XRCC6, HNRNPA1, CTNND1, TNS1, HNRNPA1L2, HNRNPR, MYL11, RSRC2

Column: 13195_2025_1767_MOESM1_ESM.pdf-2-Protein_Name
Genes (29): HNRNPCL3, HNRNPCL4, GNG3, HACD3, FLNB, SNAP91, CTNNB1, TUBB2A, RPS4X, HNRNPCL2, TPM1, SPON1, CTSH, CRMP1, H4C1, OTUB1, S100A1, SERPINE2, TUBB2B, CPT2, FIS1, HNRNPC, RNASET2, ACTR1A, HNRNPCL1, ATP6V1A, MECP2, SORBS2, CAMKV

Column: 13195_2025_1767_MOESM1_ESM.pdf-3-Protein_Name
Genes (27): LTF, COL3A1, CTNNA1, CLDN11, ZRANB2, RAB5A, ARHGEF7, MAPT, COX6C, DDX1, DSC1, CAMK2G, CAVIN2, DNAJC6, LAMB2, DSP, PTBP1, UQCRC1, FBN1, RSRC1, SYP, HNRNPA2B1, MAPRE1, KTN1, MDK, SERPINA3, LASP1

Column: 13195_2025_1767_MOESM1_ESM.pdf-4-Protein_Name
Genes (29): RPL23A, LIPA, RDX, H1-5, C3, H3-3A, RPL14, FBLN1, H3-4, NES, ANLN, H3C1, DDX17, H3C15, AFDN, RPL7A, H3-5, MOBP, FABP5, PTGDS, HNRNPM, PFKP, SMOC1, NTN1, CKM, GYG1, GLUL, H3-3B, ARPC3

Column: 13195_2025_1767_MOESM1_ESM.pdf-5-Protein_Name
Genes (29): TXNL1, ATP5MG, PARP1, TUBA4A, H2AC14, H2AX, HSPA5, SEPTIN4, H2AC21, H2AJ, CBR1, ATP5PB, H2AC20, NAMPT, COX7A2L, PARK7, PRKDC, RPS2, H2AC18, NPC2, H2AC11, H2AC12, DDX6, TLN1, SFPQ, MTHFD1, H2AC7, H2AC1, RAP2A

Column: 13195_2025_1767_MOESM1_ESM.pdf-6-Protein_Name
Genes (26): CSTA, RPS24, SRSF1, NRXN1, LAMB1, TMT1A, RAB21, DNAJC5, CKMT1B, SLC2A1, CKMT1A, RAP1B, CGNL1, SLC25A22, PHB2, EPDR1, HTRA1, OSTF1, NDRG2, COTL1, ANXA2, HP, JCAD, HINT1, TECR, MYO1C

Column: 13195_2025_1767_MOESM1_ESM.pdf-7-Protein_Name
Genes (29): IARS1, HNRNPDL, RBMX, RBMXL1, MAP4, NME2, CDS2, ATP1B2, RALB, A2M, APOD, ADH5, NME1-NME2, CAPZA2, ISCU, NME1, NCKAP1, COX4I1, CLU, DNM2, OCLN, TJP2, RNASE6, CTSB, SYNE2, MYDGF, HNRNPK, RBMXL2, NID2

Column: 13195_2025_1767_MOESM1_ESM.pdf-8-Protein_Name
Genes (29): COPA, FKBP2, SLC25A3, DHX9, SUCLG1, GSTM3, DDX24, SFXN1, EIF5A2, SRP14, MTCH2, TUFM, UACA, MYO1B, ACTN1, HSPD1, GNG7, NCDN, SBDS, NDUFC2, MATR3, DLD, EIF5A, EIF5AL1, RPS15A, DYNC1H1, RPL17-C18orf32, RPL17, ASAH1

Column: 13195_2025_1767_MOESM1_ESM.pdf-9-Protein_Name
Genes (29): ACOT7, SRSF4, TMEM106B, COL14A1, CD55, PSMB1, AP1G1, GNG2, TUBB4A, UBE2N, GLIPR2, PGAM1, RPL35, CAMK2D, AQP4, BSN, LMNA, SRSF11, LANCL2, MYH6, ATP5F1C, MYH7, DEK, DCPH1, DDX3X, AHCYL1, RPL7, GSDMA, ANKFY1

Column: 13195_2025_1767_MOESM2_ESM.csv--Gene_names
Genes (493): SPTB, CRTAC1, C1QTNF5, PROS1, IGFBP4, CDH4, PPIA, FUCA2, C16orf89, GALNT2, C2, HBA1, LMAN2, NCAM1, REG3A, ATP5F1D, EPHA5, PCOLCE, TGFBI, FCGR3A, CFHR2, DKK3, EPHA4, CFHR1, VDAC1, COLEC12, LAYN, CFD, PDIA3, PAM, CTSH, CRISP3, F12, HSPA8, TMEM132D, SERPINF2, CFB, NPC2, CAT, L1CAM, ARFGEF1, BLVRA, A1BG, VWF, ZC4H2, LRG1, OMD, CYCS, CHI3L2, GAP43, PEBP1, EFNB2, DECR1, MDH1, SUSD5, DSC2, NPTXR, NCAN, TF, PLTP, TNNC1, SERPINA3, PLXNB2, PPIC, KLK6, HP, CTSZ, KIAA1549L, COL6A1, PTGDS, MFAP4, C9, CD99, PRKCSH, RIDA, LCN2, ATRN, MXRA7, CD163, SPP1, ADA2, TGOLN2, BCHE, CANX, PI16, GSTT1, APOA1, NAXE, AP2B1, MTPN, ORM1, HBA2, THBS1, ISLR, EXTL2, PTPRG, APOC1, PODXL2, NFASC, SPON1, AZGP1, TTR, CDH13, SIAE, HABP2, AGRN, KLKB1, CNTN1, TCN2, FSTL1, C4A, VCAM1, CALR, YWHAB, TNFRSF21, VCAN, DDAH1, SCG3, PTPRD, CKMT2, CA1, APOB, FGG, ANPEP, LDHA, SUCLG2, THY1, EFEMP1, CNTN3, PRDX6, PPIB, BTD, VPS36, GGCT, MCAM, GGH, IGLON5, ANXA5, CTSL, ART3, IGF2R, SLC4A1, NRXN1, COL6A3, C6, ENPP2, TMSB4X, JAM3, GOLM1, SLC3A2, C1QB, JPH4, IDS, FUCA1, NRN1, ALDOA, HAGH, CD55, GAPDH, CADM3, HSPA5, YWHAG, GRIA4, SERPINA7, CDH2, FGB, FETUB, ANGEL1, TNNI3, IGSF8, CPQ, RTN4R, C1RL, IGFBP7, MROH2A, APOH, GDI1, CZIB, F11, CSF1R, DNER, ROBO1, GLOD4, CD14, JAM2, CA3, LDHB, VSTM2B, F9, CTSS, OGN, ACAT1, COL1A2, QDPR, NTRK2, NELL2, GOT2, C8G, BLVRB, QSOX1, IQGAP2, B2M, LBP, NRXN3, SERPINA6, RNASET2, ANG, GALNT7, LTF, MYL4, CHAD, EFNB1, TKT, TYRO3, APOA2, CADM2, FGFR1, HYOU1, CBLN4, PEPD, FN1, SPARCL1, GDA, HEXB, KNG1, GDI2, LRRCC1, B4GAT1, OMG, SELENBP1, NRP2, CHGB, APLP2, FGA, IDH2, SEMA6A, GC, MOG, BASP1, HADHA, RGMA, C1R, ENPP5, NID2, HPX, CNTNAP4, PGK1, SCG2, EFNA1, NDUFS1, CNDP1, NCAM2, HPRT1, GSTP1, TTN, A2M, ENO1, ALAD, SEMA7A, SMPDL3B, S100A8, HSPG2, VSTM2A, SEMA6D, GSR, ATP5F1A, TALDO1, IGFBP2, SH3BGRL3, CTSB, LYZ, FGFR2, OPCML, DDR1, ENO2, MB, RBP4, ENPP4, BST1, CANT1, PNP, AGA, FAH, HGFAC, COL5A1, KIT, NSF, APOM, KNL1, GSTO1, EGFR, C3, SERPINC1, CHIT1, POMGNT1, YWHAE, CTSD, CADM4, NRP1, F2, GPI, SEZ6, CFH, GLDN, LUM, MMP2, C4BPB, IGFBP6, VTN, MAP4K4, MARCKS, LXN, MLEC, COL28A1, C1S, ADAM23, ACAA2, CST3, CHI3L1, ARHGDIB, GALNT11, APOE, EPB42, MEGF9, HRG, SERPINF1, PTPRS, FCGBP, F5, CTBS, PSAT1, ITIH4, NPTX1, PLXDC2, SERPINA5, CD59, ITIH5, MASP2, DSC1, F13B, SERPINA1, PGLYRP2, CA2, CACNA2D1, CNTN2, PLG, IL6ST, C5, AMBP, SLITRK1, MSN, APOD, COMP, ITIH3, C1QA, RNASE6, ANK1, BPGM, APCS, S100A1, MASP1, SERPINA4, C7, S100A9, LYVE1, ANXA1, GPX3, MAN1A1, NUTF2, CPN2, NTM, CLSTN1, FCGRT, TPM1, CLEC3B, CADM1, TIMP2, TIMP1, CLIC1, LRRC4B, LRP1, PTPRF, DLD, LCP1, MANBA, GOT1, HSPD1, NECTIN1, SHBG, TAGLN, MYDGF, CHGA, PRDX1, MRC1, AGT, SPINK1, PTPRZ1, YWHAZ, ITIH1, MEGF10, CRP, UNC5C, CACNA2D2, ITIH2, APP, CFI, HBB, APLP1, ESAM, LAMC1, HINT1, LSAMP, CACNA2D3, CKM, LAMA2, AFM, HBD, NME2, SELL, ADGRL1, NEGR1, SEZ6L, VSIG4, C8A, SMOC1, COTL1, VGF, HADHB, TPI1, DPP6, C1QC, F10, C4B, SERPING1, NMNAT1, SOD2, C4BPA, CA4, C8B, PSAP, HSDL2, SERPINI1, RNASE1, ECM2, CNTN4, SPARC, FAM3C, CACHD1, NRCAM, BPNT2, SOD1, NDRG2, APOA4, CST6, EPB41, ENDOD1, LAMB1, ALDOC, CPB2, ALCAM, MDH2, IGFALS, LAMP2, AHSG, PRDX2, FBLN1, EPDR1, CPE, SELENOP, COL1A1, LGALS3BP, NEO1, PARK7, SERPIND1, FCGR3B, TNXB, VDAC2, CNTNAP2, CD99L2, LYNX1, OLFM1, CHL1, CNTFR, CP, PEBP4, CLU, CUTA, SPTA1, ACYP2, PRNP, ECM1, LY6H, TMEM132A

Column: 13195_2025_1767_MOESM3_ESM.xlsx-spAD_and_rpAD-Gene_names
Genes (1739): HUWE1, RTN1, RPS15A, CYB5R3, EPN1, EMILIN2, HDLBP, PSMC1, MAPK1, AIFM1, BZW1, GNG5, ZYX, DNAJB4, ENPP6, PALM, CD99L2, CARS1, MAPK3, SUCLA2, NDUFS5, EEF1D, NADK2, NUDT21, SLC25A12, ARPC1A, PPFIA1, STMN1, AKR1B1, PCDH1, DKC1, OPA1, NANS, SERPINE2, TIMP3, ARGLU1, SNTA1, FKBP4, KHSRP, PPME1, EDIL3, TNPO2, ALDH4A1, HPCAL4, HNRNPDL, IDH3G, SYN2, CSRP1, AP2S1, PPP3R1, RPL18, UCHL1, COPS2, PI4KA, APP, PDXK, MPP1, PPM1F, EPS15L1, HNRNPK, RPL23A, RANGAP1, TPR, UPF1, RAB3C, FH, MAP2K1, ETFDH, ALCAM, HSPA9, PACSIN1, COPB2, ANK2, PPIL1, CTSS, GSN, GCLC, RPL12, NUFIP2, PLCB1, CNDP2, ITM2B, ANXA11, SPAG9, RAB3GAP2, MYH10, CPNE5, TPPP3, CPNE3, LSM4, NDUFA2, RAB5A, SNX6, SLIT3, HP, L1CAM, MAOB, TJP1, DNM1L, VPS26C, SCRN1, ADSS2, ANXA5, GET3, PMP2, ILF3, LTA4H, APEX1, TMT1A, RPL8, BCAP31, LAP3, STXBP5, SHTN1, DSC1, JUP, CLASP2, ADH5, NINJ2, STAM2, FASN, FOXG1, PC, DDX5, DCLK1, PAPSS1, FN1, BLMH, CDH5, CPNE6, HSPA5, SORBS1, EIF4G2, ATP8A1, ELAVL3, ABHD14B, ITSN1, RPL27A, OMG, KHDRBS1, G3BP2, ZNF207, ACADS, C1QBP, CDC42BPA, PARP9, TRAP1, LSAMP, STX1A, SOD2, DDX24, UBE2N, DDX3X, PDS5B, STIM2, GSTT1, RGS7, DYNLT1, SCCPDH, GMFB, S100A9, PREP, PPFIBP1, NDRG2, DDAH1, MAOA, MT-ND2, CRYL1, DEK, NCDN, RPL36, APCS, RPS6, HARS1, SLC32A1, SNCA, PDHB, GNB5, SEPTIN6, ABLIM3, S100A11, DIRAS2, IDI1, VTA1, YWHAB, PDLIM5, SPOCK2, PDLIM7, PRPF8, VDAC1, SEC31A, SLC12A2, MINK1, ANKFY1, PAICS, GSPT1, LRRC47, RAB27B, VDAC3, RPL18A, DDX39B, NDUFA6, SON, LIPA, RPL4, RAN, PFKM, PDLIM1, SCN2A, CACYBP, EEA1, RPL7A, EIF3L, FN3K, AARS1, DDX6, FGB, ACOT9, FNTA, PTBP1, AHCY, TKT, DCTN5, A2M, PSMC4, CD2AP, MYO18A, COPE, INPP1, RAB35, CFL1, ANXA1, RPS6KA5, PGM2, ATP1A2, MYO1C, TUBB3, ATP6V1H, CMPK1, C3, LIMCH1, YWHAZ, TNS1, MLEC, RAB10, FABP5, SYN1, CBX3, ARRB1, FAH, TAGLN3, RPL28, TINAGL1, RP2, SORBS2, SCAMP5, F2, TOP2B, GRIA2, MYO5A, DCTN4, CST3, RSU1, REEP5, NEGR1, APPL2, STX1B, TOLLIP, STK10, OGDHL, IMPDH2, EIF3E, AUH, HBD, NPNT, SKIC8, CNTNAP1, NAPB, PGRMC1, NSFL1C, AGFG1, HAPLN1, CYB5R2, STXBP1, EPB41L2, SLC35A4, ASPA, MOXD1, LAMC1, SLC1A4, GNB1, SBF1, RAP1GDS1, MON2, RAB11FIP5, IDH3A, RALA, PIP4K2A, GSTO1, PRPF40A, RPL29, EIF2B2, IDH3B, PGAM1, VAPA, SNX1, SF3B2, TPT1, SNU13, PTK2B, ESYT1, CORO1A, CEP290, SKP1, SYNGAP1, RPS18, SYNE1, FBXO2, S100A13, HADHA, APBB1, ATIC, FGG, USP5, NCKAP1, RPS19, ARHGAP17, IMPA1, ATP2B1, GART, LAMB2, GYS1, AK5, TUBB, AFG3L2, NAMPT, JCAD, NHERF1, NDUFS3, LTF, DPYSL4, RPS21, SQSTM1, DDX17, PDE2A, ELMO1, RPL22, APOD, PSMD1, SSRP1, FAIM2, NPEPPS, DDX46, ANK3, LLGL1, SSB, RASAL1, CAND1, COL18A1, PSMB1, HSPD1, DCPH1, OPTN, GLS, KANK3, ENOPH1, EPDR1, COL3A1, PFKP, SPTA1, BCAP29, YTHDC1, NCKIPSD, PGD, DYRK1A, RAB2B, NPC2, RABGGTA, NT5E, SAMM50, PSMD7, VPS26B, EEF1A2, NQO2, INA, YARS1, RAB5B, NDUFB9, TLN1, KPNA3, SAR1A, FKBP5, RPL10A, GABARAPL2, HPRT1, GSTM3, CP, SKIC3, AP1G1, LDHA, PPT1, TNS2, FARSB, CD55, MTARC1, CKB, HTRA1, ACAT2, HNRNPAB, TCP1, NOG, ATP5F1C, GNG7, TF, HRG, CBR1, ZC2HC1A, SMAP2, CTCF, DYNC1LI1, SLC25A18, ATP6V1C1, HIBADH, CHL1, EEF2, APOE, RAB21, PRRT2, SYNCRIP, AHSG, THRAP3, IVD, IFI16, AHNAK2, UBA1, GRB2, RPL7, OXSR1, NPLOC4, MATR3, SHANK3, PHGDH, STOM, CTSH, TOP1, DAAM2, RAB3A, AMPH, PITPNA, USO1, SF3A1, CAPRIN1, RASIP1, ANOS1, GALC, PEPD, RHOG, COPZ1, GFUS, AK3, PLP1, FLNB, SCAMP3, SPARCL1, RRAS, SART3, FUS, GSS, VDAC2, NDUFV1, NDRG1, PAPSS2, RBX1, SUGT1, ACTN4, RTN3, GRM3, CTSB, OCLN, SCP2, HSD17B11, TNS3, SLC30A1, CAPN1, TCERG1, KIF2A, IPO7, MAPK8IP3, RIMS1, COL25A1, EHD4, ABCF1, GLRX3, KTN1, PPIF, CCT3, SLC4A1, TPRG1L, DHRS7, GLOD4, DNAJB1, ATP5PD, AKR1A1, GLO1, SLC25A27, ATP1A1, CTTN, CRYAB, BDH1, TIPRL, NDRG4, SNRNP27, PTGR1, LRP1, SNAP29, XPO7, PCYT2, SLC2A1, IPO9, ATP2A2, TXNDC17, SEPTIN11, FUBP1, PSMC3, KANK1, LAMA3, NEFH, DBT, FTH1, MAPT, GSTK1, ABAT, ATP2B2, CAV2, MAP7D1, AAK1, MTX2, SMIM20, HSPA8, RAP2B, APOB, PURA, TAGLN2, RAP1B, PPIG, C4BPA, NCAM1, CISD2, PPIA, STK39, HNRNPM, VWF, ATG3, PGM2L1, NSF, CAPN2, COX6C, EGFL7, NUDT5, LMNB2, CLU, RSRC2, RPH3A, VPS13C, ATP2B3, OAT, SFXN1, CGNL1, CNTN1, CAT, ARHGEF10, RAB14, PUF60, PRDX6, GBP4, CYFIP1, H1-10, EIF3G, RPL6, SLC27A1, GLTP, JAM3, ALDOA, RDH11, RBM39, GPM6B, ITIH5, EPRS1, ACLY, FGF1, RAB5C, HIGD1A, VPS29, NONO, GPI, DHX9, CYCS, DGLUCY, SAMHD1, LRPPRC, PRKAB1, PYGB, SEPTIN5, FABP7, CALML5, PHB2, COL14A1, GSTP1, TLN2, MTMR2, MYLK, UBE2M, MT-ND4, TFRC, RUFY3, CAPG, ACAD9, SGIP1, NPTX1, NID2, CD47, DYNC1I1, TUBA4A, NDUFC2, GNAI1, MTPN, PFN2, GJA1, EXOC4, HDGF, ITPR1, HNRNPR, ASAH1, BCKDHB, TXNRD1, QDPR, SYT2, GDA, AHSA1, BDH2, SDHA, IFIT5, DNAJA1, CAPZB, WASL, NEK7, ATL3, WIPF3, COX5A, DNAJC6, AGPAT3, TBCB, DCLK2, CNN3, TRIM47, SLC2A3, DPYSL3, LYPLA2, RPL19, CLIC4, ALDH6A1, FLOT2, SLC8A1, COL12A1, DCTN3, RPL13, ANKS1B, DCTN2, SYNE2, SLC17A7, HMGB1, TNXB, GLIPR2, MCF2L, H1-0, WDR44, HSPG2, CLSTN1, CNRIP1, CAMK2D, RANBP6, ARL6IP4, COL6A3, UBE2O, QKI, VIM, NDUFS1, IDH1, PPP5C, ABI1, BASP1, SRCIN1, TRIM28, PREPL, MTCL3, PDCD4, NT5DC1, ACTR1B, RPL9, FBN1, GAS7, ARPC2, MAP2K4, SUPT5H, COL6A2, ALDH9A1, PRKCB, GLUL, COMT, SYP, ADAR, XRCC6, PSMD6, DNAJC5, GIT2, FHL1, DNAJC11, NRGN, CANX, RAB1A, GATD3, SF3B4, ENO2, ACTR3, RDX, FSCN1, EIF4G1, PALMD, COL1A2, RRBP1, VPS45, CEND1, PLAAT3, H4C1, ARL8A, GDAP1, ABLIM1, NAXD, CADM3, PHB1, PRELP, ADIRF, SRP14, FECH, SNX4, PEA15, SH3GL2, HNRNPD, GNAI2, SV2A, ANP32A, MYO1D, SRI, FARP1, CA1, SLC4A4, PARK7, ACSS3, PPP2R1A, CAMK2A, CHCHD3, CYFIP2, NPTXR, HK1, INPP5A, TBC1D5, RAP2A, RNASET2, ECH1, NQO1, DCTN6, CTNNB1, CLTC, PGK1, NDUFA10, PTGES3, PRKAR2A, SBDS, ARHGEF7, PSMD2, ASRGL1, AP2A2, VPS16, LGALS1, PRDX1, IQGAP1, DBN1, NUDC, PPP1R14A, GAP43, MACROH2A1, OXR1, SH3GLB2, MYDGF, PPP2R5E, ISCU, HEBP1, PSMB3, CDS2, CAND2, HNRNPA0, RTCA, AP3B1, SLC1A3, PNN, ADAM23, EIF4H, VCP, ATP5ME, ARFGAP1, GANAB, PRKCG, U2AF2, VAT1, TBC1D10B, SYNJ1, SPON1, ASS1, MACF1, RPS16, SNRPD3, ACYP1, CALD1, UGP2, HIP1, PRMT5, PDCD6IP, IPO5, CD81, GDAP1L1, PML, PLAA, GLYR1, UBE2L3, VPS35, PSMD11, FHAD1, ABLIM2, SRRT, RAB12, RPL32, PADI2, AP1B1, OXCT1, UBA3, SPTAN1, DSP, BGN, NCAN, CRYM, SCFD1, TSPAN8, CBX5, GNA11, ATP5PB, SYN3, NEFM, MRPL20, DSTN, CAMKV, STX7, EIF4A1, MAT2A, PRPF38B, HIBCH, RNASE6, KIF21A, EIF2A, ATP1A3, ERI3, NIT2, PSAT1, PRDX3, SLC25A5, SMS, PYGM, ACOT13, EDF1, SCAMP1, FAM162A, NDUFB11, SUCLG1, RAD23A, NCS1, ACO2, RPLP1, SELENOI, ABHD10, MLC1, CAP1, RTN4, EIF4A2, SH3BGRL3, MT-ND5, NOVA2, RPS17, PA2G4, SNRPD2, GNL1, DLG2, GNA13, CDC50A, NPM1, AMER2, CTNND1, DNAJB2, NES, HSD17B10, PRKCE, NDUFA7, DLST, CADPS, PCCB, MT-ND1, SRRM1, ATP5F1B, ERC1, ACTR1A, TOMM20, AFAP1L2, H1-3, DLD, FERMT2, APOL2, PFKL, PFDN5, RDH13, SPTBN2, HACD3, TMEM35A, EXOC7, TBC1D4, ETFB, RAB7A, TXNL1, SLIT2, UFL1, RPL35, ATP1B2, SRP54, HSP90AB1, HSP90B1, NDUFB3, ACYP2, ARHGEF2, RAP1A, PPP2R5D, GPM6A, PRPSAP2, MYH14, CPNE4, TPD52, UFM1, NEFL, COPS5, SRSF2, USP47, RPA1, B2M, HADHB, MYBBP1A, TMED10, GPRIN1, HSD17B12, GDI2, LIMA1, FLNA, PSMD3, KIF3A, CSTA, MTOR, SMOC1, PECAM1, UBE2I, GPHN, RPS24, SLC44A1, UBE2V2, ATP5F1A, SRRM2, BCLAF1, USP14, PRRC2C, ACSL5, PSIP1, CMAS, STAT3, PRP4K, DNAJA4, CACNA2D1, PCMT1, LRRC59, SRSF3, RAPGEF2, RPN1, ACO1, LAMA2, SYNPO, EIF2AK2, NFASC, CA2, NTN1, PSMA5, GYG1, RPL23, CUL5, PRKDC, PARVA, RPL5, PSMB7, COX4I1, SF3B1, IQSEC1, FLNC, CISD1, ADAM10, ALDH5A1, TMOD2, DNAJA2, LAMA5, WDR48, STXBP3, COL1A1, AKAP12, SEC24C, BPNT1, HSDL2, MAPRE2, PDHA1, CTNNA1, SIRT2, CHMP5, WDR7, TXN, GSK3A, CCT4, CFAP53, CRAT, COPB1, DOCK9, SLC25A22, CYBRD1, AGT, FAM120A, PCYOX1, STIP1, PALM2AKAP2, NIPSNAP3A, SYT7, SNAP25, CPT2, ANK1, AKAP5, LUC7L3, ATP6V1D, MAPK10, UACA, RNPEP, LARS1, ATP6V1A, RPL31, FMNL2, PPP3CA, H1-5, WFS1, PSMC2, MARCKSL1, HNRNPH1, LRRC57, PDIA3, RAP1GAP, PDE1A, FKBP2, ERMP1, NRCAM, NDUFA12, GNAZ, GNG3, RPS25, LGI1, PTPN23, IDH2, RPS12, WASF1, JAM2, FMN2, GNAO1, SERPINB6, HINT3, MAP2K2, PITPNC1, LPP, RPS3A, YWHAQ, FCHO2, MAP2, CAPZA2, DRG2, CLINT1, SFRP1, RNF13, RPL27, NRXN3, TUBB4A, NCEH1, ERP29, UBA6, FLII, CDC42, NAP1L1, KGD4, PAFAH1B1, COPS6, LETM1, EHD1, APMAP, SEPTIN8, AK1, CORO1C, AGL, SNRNP200, SLC25A4, HSP90AA1, SLC9A1, NCAM2, NIPSNAP2, SLC25A13, CLIC1, TFG, SLC25A3, EMILIN1, OGT, BSG, MGLL, RPSA, ATP6V1B2, YWHAH, COTL1, ACADVL, SPP1, PRKRA, PLCG1, TIMM44, YWHAG, OSTF1, ALDH2, NCALD, PPP1R12A, MRAS, VCL, RAB18, DBNL, RSPO3, TARS1, VAPB, WDR47, RAB23, FABP3, UQCRC2, ATP6V0D1, DAB2, ACAT1, APOA1, NDUFS2, SEPTIN10, TWF1, COPS3, RPS9, PPA2, F13A1, PTPRZ1, DTX3L, ATP2B4, AFDN, CAVIN1, RAPH1, RPL24, ABR, CUL3, CAP2, ALDH7A1, ZNF708, REEP1, SVIP, ALDOC, INPP5D, HSPA12A, RAI14, VCAN, NIBAN2, CYRIB, CLDN11, H1-4, ABCD3, ARPC3, ACOT7, RANBP2, SLC6A1, ACIN1, TOMM40, TUFM, RPL21, ROCK2, CAPZA1, HEPACAM, STAM, NOP58, PON2, CS, COL4A2, ABCB1, ATP5MK, GNAQ, PRX, RAB6B, PTGDS, COX7A2L, GPX1, NDUFA9, SLC6A17, IST1, ILF2, COPG1, SMC1A, TNC, NAPG, CHORDC1, TAX1BP1, CPPED1, CA4, ME1, S100A1, OLA1, PPP1CA, RAD23B, KIAA0513, ANXA6, HOMER1, SNCB, CTSD, HNRNPA3, PTPN11, RPS14, APOOL, VWA1, IARS1, PXN, UTP3, PSMA4, MAT2B, AGK, TAGLN, ARF6, DDX1, MYH11, DDX23, HSPB1, SRSF11, FIS1, DCXR, SERPINB1, PRXL2B, RAB4B, EIF2S2, FLOT1, UTRN, HSPA12B, IGSF8, SDHB, ENO1, ZRANB2, PRKAR2B, GDF10, EZR, SLC44A2, LAMA4, PPP3CB, EPB41L1, MAPRE1, RPS5, TSFM, MYL11, STOML2, CCAR2, CRIP2, GNG2, VAT1L, GREM1, PLEC, CCT8, MTARC2, ATP6V1E1, AGRN, CTBP1, SDHC, CRYZ, ALAD, BANF1, NUTF2, TALDO1, KIF1A, DDAH2, ARHGDIA, CRKL, TPP2, TPM1, MYO1B, DARS1, HDGFL3, MTHFD1, CKM, MDH2, TNPO1, TMPO, PPP2R2A, HIP1R, CRMP1, ACAA1, VSNL1, NARS1, NDUFB8, RPL3, GOLGA4, RSRC1, NDUFB7, SEPTIN3, LY6H, HSPA4, CD9, VPS18, RIDA, MCCC2, AP2M1, DUSP14, BLVRA, SEPTIN4, EPHX1, UBR4, SEC14L2, PLCL1, AHNAK, HP1BP3, SDSL, PLIN4, SLC25A11, RPS3, SLC14A1, CAVIN2, ITSN2, GSR, LAMB1, SMAP1, CDC37, PIP4K2B, ARF5, PDHX, ACTR2, CCT2, ERLIN2, RPS8, ACAA2, RFK, GNPDA1, ATL1, SELENBP1, CSE1L, GSTZ1, CTNNA2, TNR, ADD2, RNH1, ADRM1, LTBP1, NAP1L4, ARL1, TECR, PEBP1, EFHD2, GPD1, PSD3, LHPP, PTGR2, CNP, UBA2, BSN, RPS7, MX1, COBLL1, COL4A4, G6PD, IFIT3, ATP5PO, MDK, IPO11, PPA1, MYO5B, ISCA1, SNX9, XPO1, MOBP, DECR1, SUB1, KIF5B, STAT1, PRKAA1, PHYHIPL, ACSL6, ANP32E, DYNLL2, ACSS1, ALDH1L1, KPNB1, AP3S1, COPS4, ATP5MG, EIF3A, SRSF1, MVP, SERPINA3, GOT1, NID1, RAB2A, CHERP, RBM12, ESAM, CSDE1, KCNAB2, CNTNAP2, ESD, EIF2S1, MTNAP1, ADAP1, KCNA1, PDIA4, EIF4A3, MCTS1, GAPDH, DNAJC19, SLC8A2, ITCH, NIPSNAP1, PRDX5, WARS1, VARS1, NSUN2, HADH, DENR, SYT1, PPIL3, LDHB, TMX1, EHD3, HGS, ATP1B3, WDR1, XRCC5, GIMAP8, TOMM70, EPM2AIP1, ALDH1A1, P4HB, FTL, SLC25A6, ETFA, UQCRC1, AP3B2, BIN1, NNT, CMYA5, DLG4, NUCKS1, GFM1, LONP1, RYR2, ENDOD1, SLK, ECHS1, CCT5, PGM1, NDUFA5, RHOB, STRAP, MYH9, EEF1G, ISOC2, KPNA4, DLAT, CDK5, AP2B1, EHD2, ABHD17B, CEP104, ARL8B, PLPBP, ADAMTS1, ATAD3A, CADM2, OGA, MBOAT7, EWSR1, TPPP, PCLO, HSPE1, SEPTIN7, ADAM22, GDI1, CLTA, TIMM50, FGA, WBP2, CKAP5, KLC1, RAB8A, DTD1, NACA, LAMA1, AHCYL1, ME3, SRP72, DYNLRB1, PFN1, AKR1C3, KRAS, NDUFV2, GRHPR, LMCD1, ARL3, KYAT3, CALB2, RSL1D1, MVD, ACBD7, SLC16A1, ATP6V0C, CYC1, NDUFB6, TUBA8, TWF2, SLC7A14, AQP4, PLIN3, RPS23, PANK4, ITPR3, NAXE, DNM3, GFAP, RACK1, HNRNPA2B1, HSPH1, LUZP1, EPB41L3, AP3D1, MAP1B, ESYT2, SERPINF1, HOOK3, LUC7L2, ACTN1, ATP6V0A1, HMOX2, RAB1B, EIF2B3, ARHGDIB, INF2, SLC1A2, RNPS1, NTM, ELOB, DPYSL5, USP7, LMNA, LANCL2, COPA, COPS7A, COL6A1, DENND4C, CCT6A, DNM2, LANCL1, SYT11, SNAP91, SPTBN1, ACSL3, SH3BGRL, ELN, OTUB1, RTRAF, ITGB1, FBLN1, GCN1, MPI, FN3KRP, HINT1, SNCG, MAP1A, LUC7L, GTF2I, TOM1L2, BROX, SNX3, TRIM25, CLTB, CSTB, FAHD1, SH3GL3, GPR37L1, GIT1, NIPSNAP3B, RPL14, PSAP, NAPA, TMEM106B, TMOD3, RPL11, GSDMA, DMXL2, HSPA4L, PHPT1, MDH1, PRXL2A, CAPN5, U2SURP, SEPTIN9, ATP1B1, P2RX7, CMBL, GGH, HNRNPF, DYNC1LI2, HSD17B4, RPL10, PSMA7, PSMA2, COXFA4, S100B, AP2A1, ERMN, GGA3, MAPRE3, S100A8, ME2, RPS4X, SWAP70, RPL30, RTCB, TRIO, C2CD2L, CAMK2G, HBA2, PICALM, NDUFA8, ADD1, RALB, NUCLEOLIN, GGCT, COX5B, DPYSL2, SUCLG2, PIN1, SORD, ADD3, DPP6, SOD1, PRKCA, MAP6, CCT7, ARHGAP1, LASP1, LARS2, CAMK2B, TGFBI, MTCH2, RPS2, PITPNB, TPI1, PLCXD3, SRSF4, MECP2, SLC3A2, MSN, MYO6, OPCML, SH3GLB1, HBB, SUPT16H, CYB5R1, TJP2, RHOT1, NMT1, UBL3, PTPRD, GM2A, SNRNP70, GOT2, NRXN1, ANLN, SORBS3, RPL15, PSMA6, GPX4, GOLPH3, AK4, SIK3, PHLDB1, DST, DYNC1H1, UBE2K, PAK2, GATM, SYPL1, AQP1, SFPQ, MAP4, PLS3, RHEB, PSME1, CALR, TTR, PRDX2, PARP1, TBC1D24, CFL2, NHLRC2, PSMC5, UQCRB, YWHAE, ALDH3A2, RALY, HSPA2, DYNC1I2, MRPL28, MARCKS, GPD2, RPS11, TGM2, SDCBP, ACTR10, PPIB
